Source: Rummagene, which extracts columns of genes from supplementary tables. Genes are given as human symbols even where the study used another organism, and not in the table's order.

Genes (8): FGA STAT2 NID1 GBP2 DCN LAMA5 HP STAT1
Column: fphar-14-1069331.nxml--Protein_name
Caption: (Scardoni et al., 2009). The screening results also included the STAT1 and STAT2 proteins (**Table 1**)  The central proteins in the PPI network screened using CentiScaPe analysisSTAT1STAT2FGALAMA5AHAGGBP2DCNNID1HP

Paper: PMC9890072
